Source: Rummagene, which extracts columns of genes from supplementary tables. Genes are given as human symbols even where the study used another organism, and not in the table's order.

Genes (5): TNFRSF9, CD4, IL2, CD40LG, CD8A
Column: mmc1.pdf-1-Marker; mmc2.pdf-8-Marker

Paper: PMC12335964
